Paper: PMC10634374
Gene lists read by software from the paper's tables and supplementary files (Rummagene). Names were converted to human gene symbols, whatever the organism studied; row order is not kept.

Column: fgene-14-1210722.nxml--Genes
Caption: CCNT1 and GRAP2 to be significantly differently expressed in RA patients (Figures 2A, B; **Table 1**)  Differently expressed genes related to liquid-liquid phase separationMYCTAF15LATMAP1LC3BCCNT1DYRK3HNRNPA1LBRARNCK1ABL1NPM1TARDBPDDX3XKPNA2LCP2HSPB2DAZAP1GATA3SUMO3RARAAPPEIF4EBP2SPOPPIAS2BRD4FYNFBN1XPO1FUSGRAP2TNRC6BIPO5UBCGATA2RPL23A
Genes (36): TAF15, SUMO3, HSPB2, FYN, AR, RARA, NCK1, GATA3, LAT, APP, IPO5, NPM1, DYRK3, XPO1, MAP1LC3B, TNRC6B, TARDBP, UBC, DAZAP1, EIF4EBP2, GRAP2, RPL23A, CCNT1, DDX3X, HNRNPA1, ABL1, PIAS2, FBN1, SPOP, LCP2, FUS, GATA2, BRD4, MYC, KPNA2, LBR

Column: Table3.XLSX-additional_file2-Gene
Caption: Click here for additional data file
Genes (19): EGFR, GSTZ1, FAM107A, SLC16A7, MPHOSPH9, KLF9, PRKCZ, PNMT, ST8SIA3, SAC3D1, ATP2A3, DNALI1, PLPP3, DDO, ZNF428, ZNRF4, TMEM259, SERPINA3, NDC80
